Paper: PMC11466430
Gene lists read by software from the paper's tables and supplementary files (Rummagene). Names were converted to human gene symbols, whatever the organism studied; row order is not kept.

Column: pgen.1011412.s009.xlsx-S4_Table-Unnamed_5
Genes (15): ARHGAP11A, COCH, COL13A1, EBF1, EPB41, GRM4, IL16, MDGA1, PCBP3, PPP1R17, TDRD1, TRIM67, UBASH3B, ZIC4, ZNF521
